Paper: PMC11798856
Source: Rummagene, which extracts columns of genes from supplementary tables. Genes are given as human symbols even where the study used another organism, and not in the table's order.

Column: 41390_2024_Article_3354.nxml-Table_2-Gene_or_nearest_gene
Genes (34): CYB561, SMIM15, C1orf94, SERP2, LY96, CDK2AP1, RAB3C, PNPO, PRKAR1A, SNX29, SREBF1, ETNK2, GPIHBP1, HIF3A, MCF2L, SOCS1, HDAC7, ZNF697, LPIN1, ETS1, ZBTB49, PIM1, DRGX, EBF4, NPDC1, PDK4, ADCY9, MORF4L1, EFCC1, PRKG2, ANP32A, CSRP3, CRB3, NHLRC4

Column: 41390_2024_3354_MOESM1_ESM.pdf-4-Gene_or
Genes (9): GLI2, GPIHBP1, PDK4, HIF3A, EBF4, SNX29, CRB3, SKIDA1, PRKG2

Column: 41390_2024_3354_MOESM1_ESM.pdf-5-GLI2
Genes (14): ZBTB49, HIF3A, CTAGE1, EBF4, NPDC1, PIM1, RFLNA, ETNK2, GLI2, RAB3C, SOCS1, ANP32A, SNAI1, SKIDA1
